Paper: PMC11672458
Gene lists read by software from the paper's tables and supplementary files (Rummagene). Names were converted to human gene symbols, whatever the organism studied; row order is not kept.

Column: animals-14-03554.nxml-Table_2-Gene
Genes (20): ACACA ACOX1 APOA1 CPT1A CYP7A1 CYP7B1 FABP6 FASN FGF19 HMGCR LDLR LIPE LPL MTTP NR1H3 NR1H4 PTPN6 SCD SLC10A2 SREBF2
